Paper: PMC6889029
Gene lists read by software from the paper's tables and supplementary files (Rummagene). Names were converted to human gene symbols, whatever the organism studied; row order is not kept.

Column: mmc1.docx-0-Gene
Caption: Multimedia component 1
Genes (5): BGLAP, DSPP, RUNX2, SACK1H, SPP1
